Paper: PMC11626815
Source: Rummagene, which extracts columns of genes from supplementary tables. Genes are given as human symbols even where the study used another organism, and not in the table's order.

Column: mmc1.xlsx-PrimeDesign-gene
Genes (20): ATP7B, CFH, DMD, GATA2, GLA, HMBS, IDS, IDUA, LDLR, MC4R, MYBPC3, PAH, PKD1, PSEN1, PTCH1, SCN5A, SERPINA1, TNNT2, TTR, VWF
